Paper: PMC5846752
Gene lists read by software from the paper's tables and supplementary files (Rummagene). Names were converted to human gene symbols, whatever the organism studied; row order is not kept.

Column: ijn-13-1313.nxml--Formulae_code; ijn-13-1313.nxml--Formulation_code
Caption: to 651.9 nm depending on the variables level selected during production as displayed in **Table 3**  Observed values of responses for 15 formulations of pomegranate extract solid lipid nanoparticlesParticle size* (nm)F1F2F3F4F5F6F7F8F9F10F11F12F13F14F15
Genes (10): F8, F7, F10, ATP5PF, F3, F5, F11, F12, F9, F2
